Paper: PMC6518812
Source: Rummagene, which extracts columns of genes from supplementary tables. Genes are given as human symbols even where the study used another organism, and not in the table's order.

Column: 12967_2019_1906_MOESM1_ESM.doc-2-Top_500_varying_genes
Caption: Nijmegen, the Netherlands, after a uniform work-up according to the Dutch guideline on QFS [**1**]  Additional file 1. Additional tables
Genes (27): TMEM176A, NEBL, OLFM4, ZFY, EGR1, G0S2, MYOM2, HLA-DRB5, SENP3, FOXP2, RPS4Y1, DDX3Y, CXCL8, HBB, LTF, SRGAP1, SLC4A1, USP9Y, PRTG, MAEL, HLA-DQA2, EIF1AY, TMEM176B, KDM5D, HLA-DQB1, UTY, ALAS2

Column: 12967_2019_1906_MOESM1_ESM.doc-2-Top_500_varying_genes_1
Caption: Nijmegen, the Netherlands, after a uniform work-up according to the Dutch guideline on QFS [**1**]  Additional file 1. Additional tables
Genes (5): HLA-DQA2, TMEM176A, HLA-DQB1, TMEM176B, HLA-DRB5

Column: 12967_2019_1906_MOESM1_ESM.doc-2-Top_500_varying_genes_6
Caption: Nijmegen, the Netherlands, after a uniform work-up according to the Dutch guideline on QFS [**1**]  Additional file 1. Additional tables
Genes (25): TMTC1, AHRR, THBS1, CEACAM8, TACSTD2, S100B, ALPL, CLEC4F, FCGR3B, ZFP57, ANXA3, IFIT1B, LRP6, HLA-DQA1, CCDC144A, JUP, TSPO, TNFRSF17, FOSB, HLA-G, IFI44L, PTGS2, GLDC, ERAP2, H1-0

Column: 12967_2019_1906_MOESM1_ESM.doc-2-Top_500_varying_genes_11
Caption: Nijmegen, the Netherlands, after a uniform work-up according to the Dutch guideline on QFS [**1**]  Additional file 1. Additional tables
Genes (12): GATA2, PPBP, LOXHD1, LCN2, IFIT1, VSTM1, COL18A1, SERPINB10, MARCO, ITGB3, ANPEP, MDGA1

Column: 12967_2019_1906_MOESM1_ESM.doc-2-Top_500_varying_genes_12
Caption: Nijmegen, the Netherlands, after a uniform work-up according to the Dutch guideline on QFS [**1**]  Additional file 1. Additional tables
Genes (27): TREML4, SERPINB10, PPBP, FCRL5, APOBEC3B, MMP25, CEACAM6, COL5A2, COL18A1, VSTM1, MARCO, MDGA1, GATA2, MME, LOXHD1, LCN2, FCGR2C, ITGB3, RGS1, ANPEP, SLCO1A2, RNF150, SIGLEC1, IFIT1, JUNB, KRT73, NR4A2

Column: 12967_2019_1906_MOESM1_ESM.doc-2-Top_500_varying_genes_15
Caption: Nijmegen, the Netherlands, after a uniform work-up according to the Dutch guideline on QFS [**1**]  Additional file 1. Additional tables
Genes (27): ITGA2B, ATF3, COX8A, UGT8, ZFP36, PF4, TNNT1, HDC, MZB1, C1QA, SEMA6B, HFE, AKAP12, SOCS3, IFIT3, DDX11, CD8A, NOG, MS4A3, IL1B, SLC4A10, NLRP2, CLC, MT-ATP8, GNG11, CSRNP1, KLRC2

Column: 12967_2019_1906_MOESM1_ESM.doc-2-Top_500_varying_genes_18
Caption: Nijmegen, the Netherlands, after a uniform work-up according to the Dutch guideline on QFS [**1**]  Additional file 1. Additional tables
Genes (32): ADM, RSAD2, DLGAP5, SPATA2, CCR7, CD79A, MT-ND6, TXNDC5, KLF4, COL4A3, BUB1, ADH1B, TACC2, CHI3L2, CYP27A1, MAFF, JUN, TCN1, LTBP1, IFI6, MAB21L3, NPIPB15, GSTM3, FAM153A, CHI3L1, IER2, MKI67, CTSG, ARG1, EREG, ADTRP, GRN

Column: 12967_2019_1906_MOESM1_ESM.doc-2-Top_500_varying_genes_21
Caption: Nijmegen, the Netherlands, after a uniform work-up according to the Dutch guideline on QFS [**1**]  Additional file 1. Additional tables
Genes (29): TENT5C, SRRM2, L1TD1, RPL9, HP, CEBPD, LY6E, NR4A1, SPINK9, MYADM, SPARC, CEBPA, VNN1, SIK1, MX1, GZMM, STAB1, CAMK4, CPA3, DDIT4, IL3RA, ATOH8, BPI, CD8B, IFI44, MS4A2, MMP9, LILRA4, CHST13

Column: 12967_2019_1906_MOESM1_ESM.doc-2-Top_500_varying_genes_23
Caption: Nijmegen, the Netherlands, after a uniform work-up according to the Dutch guideline on QFS [**1**]  Additional file 1. Additional tables
Genes (8): ARL10, GRINA, HIGD2A, RPS16, CES1, LRP3, ARSA, CFAP251

Column: 12967_2019_1906_MOESM1_ESM.doc-2-Top_500_varying_genes_24
Caption: Nijmegen, the Netherlands, after a uniform work-up according to the Dutch guideline on QFS [**1**]  Additional file 1. Additional tables
Genes (32): CES1, USP53, RPS16, SYCP2L, FGFBP2, ADGRG1, PLK3, EIF5B, PAX8, CXCL5, CDKN1A, LYPD2, TOP2A, ISG15, JAKMIP1, IFITM3, TTYH3, MSR1, NAMPT, ARL10, SH3BGRL2, MT-ATP6, LRP3, MT-CO2, ARSA, LEF1, SLC75A1, CFAP251, GRINA, CFH, PROK2, HIGD2A

Column: 12967_2019_1906_MOESM1_ESM.doc-2-Top_500_varying_genes_27
Caption: Nijmegen, the Netherlands, after a uniform work-up according to the Dutch guideline on QFS [**1**]  Additional file 1. Additional tables
Genes (16): CXCR1, CST3, CD40LG, CAVIN2, SPATA20, SECTM1, DACT1, GP9, NFKBIA, TIMM17B, NT5E, MT-ND1, ZNF860, TUBB1, IL2RB, MT-ND4
